Paper: PMC10832113
Gene lists read by software from the paper's tables and supplementary files (Rummagene). Names were converted to human gene symbols, whatever the organism studied; row order is not kept.

Column: 13023_2024_3038_MOESM3_ESM.pdf-0-Unnamed_0
Genes (10): BGN, CXCL1, FLT1, HGF, IL1B, KDR, SERPINE1, SNAI1, THBD, VWF

Column: 13023_2024_3038_MOESM5_ESM.docx-0-mRNA
Genes (10): CXCL1, CXCL3, FOSL1, GAPDH, IL17A, IL1B, LCN2, MMP3, RORC, S100A8

Column: 13023_2024_3038_MOESM6_ESM.xlsx-DEGs-Table_S3_Transcription_Factor_analysis_result_based_on_differentially_expressed_genes_DEGs; 13023_2024_3038_MOESM7_ESM.xlsx-DEGs-Key_TF
Genes (110): AHR, AR, ATF2, ATF3, ATF4, BRCA1, CDX2, CEBPA, CEBPB, CIITA, CREB1, CTCF, CTNNB1, DDIT3, DNMT1, E2F1, EGR1, EP300, EPAS1, ERG, ESR1, ESR2, ETS1, ETS2, ETV4, EWSR1, EZH2, FLI1, FOS, FOSL2, FOXO1, GATA1, GATA2, GATA3, GATA4, GLI1, HDAC1, HDAC2, HDAC3, HIF1A, HMGA1, HNF1A, HNF4A, HOXA10, HOXA9, HOXB7, HSF1, IRF1, JUN, JUNB, JUND, KLF2, KLF4, LEF1, LMO2, MTA1, MYB, MYC, MZF1, NFATC2, NFIC, NFIL3, NFKB1, NFKBIA, NFYA, NR1I2, PARP1, PAX5, PBX2, PGR, PIAS1, PITX1, PITX2, POU2F1, PPARA, PPARG, PPARGC1A, PTTG1, RBMX, REL, RELA, RUNX1, SALL4, SIRT1, SMAD3, SMAD4, SMARCA4, SP1, SP3, SPDEF, SPI1, SREBF1, SRF, STAT1, STAT3, STAT6, TAL1, TBX5, TFAP2A, TP53, TWIST1, TWIST2, USF1, USF2, VDR, VHL, WT1, YBX1, YY1, ZNF148

Column: 13023_2024_3038_MOESM7_ESM.xlsx-hubgenes-Table_S4_Transcription_Factor_analysis_result_based_on_hub_genes
Genes (38): ATF2, CEBPB, CIITA, CREB1, DDIT3, E2F1, EGR1, EP300, EPAS1, ERG, ESR1, ETS1, ETS2, HDAC1, HIF1A, HMGA1, HNF1A, HSF1, JUN, KLF2, KLF4, MYB, NFIC, NFIL3, NFKB1, NFKBIA, PARP1, REL, RELA, RUNX1, SIRT1, SP1, SP3, STAT1, STAT3, STAT6, TFAP2A, YY1
